Paper: PMC10337253 (part 2 of 2)
Gene lists read by software from the paper's tables and supplementary files (Rummagene). Names were converted to human gene symbols, whatever the organism studied; row order is not kept.

Column: pr3c00151_si_002.xlsx-S1-1-Unnamed_6
Caption: pr3c00151_si_002.xlsx
Genes (785): AARS1 ABCB6 ABHD10 ABHD17A ABHD17B ACAA1 ACAA2 ACAT1 ACAT2 ACLY ACO2 ACTB ACTG1 ACTN4 ACTR1A ACTR2 ADAM10 ADRM1 ADSL ADSS2 AGPAT1 AGTRAP AHCY AHSA1 AIFM1 AK1 AK2 AKR1B1 ALDH18A1 ALDH2 ALDH7A1 ALDH9A1 ALDOA AMOT ANGEL1 ANXA11 ANXA5 ANXA6 ANXA7 APEX1 APRT ARCN1 ARHGDIA ARL1 ARL13B ARL15 ARL6IP6 ARPC3 ASNS ATAD3A ATG3 ATIC ATP1A1 ATP2A2 ATP5F1A ATP5F1C ATP5PD ATP5PO ATP9A AUP1 AZGP1 B4GALT1 B4GAT1 BCAM BCAP31 BCCIP BCL2L12 BET1 BLVRA BOLA2 BPNT1 BTF3 C1QBP CA2 CACYBP CAD CADM4 CALR CAND1 CANX CAP1 CAPRIN1 CAPZA1 CAPZA2 CAPZB CASP14 CAV1 CAV2 CBR1 CBX3 CCNY CCT2 CCT3 CCT4 CCT5 CCT6A CCT7 CCT8 CD151 CD276 CD63 CD81 CD9 CD99 CDC37 CDC5L CDIP1 CDK1 CDSN CFL1 CFL2 CHMP5 CKAP4 CKB CLDND1 CLGN CLIC4 CLPP CLTA CLTC CMBL CMTM4 CMTM6 COPA COPB2 COPS3 COPS8 COPZ1 CPD CRKL CS CSDE1 CSE1L CSNK1G2 CSNK1G3 CSTF2 CTDSP1 CTSD CTTN CUTA CXADR CYB5B CYB5D2 CYCS CYRIB CYSTM1 DAG1 DAGLB DARS1 DAZAP1 DBNL DCD DCTN1 DDB1 DDX1 DDX17 DDX21 DDX39B DDX5 DEK DENR DHFR DHX15 DHX9 DLAT DLD DLST DNAJA1 DNAJA2 DNAJB1 DNAJC5 DNAJC7 DPYSL2 DRG1 DSC1 DSG1 DSG2 DSP DSTN DUT EBAG9 ECH1 ECHS1 ECI1 EEF1B2 EEF1D EEF1G EEF2 EFR3A EFTUD2 EIF1B EIF2S1 EIF2S2 EIF3A EIF3B EIF3D EIF3E EIF3G EIF3H EIF3I EIF3K EIF3L EIF4A1 EIF4G1 EIF4H ELAVL1 ELOVL1 EMG1 ENO1 EPRS1 ERGIC2 ERGIC3 ERP29 ETFA ETFB EWSR1 EXOSC8 EZR FABP5 FAM219A FAM219B FARSA FARSB FAS FASN FEN1 FH FHL1 FKBP1A FKBP3 FKBP4 FKBP8 FKRP FLNA FLNB FLOT1 FLOT2 FRS2 FSCN1 FUBP1 FUBP3 FUS G3BP1 G6PD GALNT1 GALNT2 GAPDH GART GDI1 GDI2 GGCT GLA GLCE GLOD4 GLRX3 GNA11 GNA13 GNAI1 GNAI2 GNAI3 GNAQ GNAS GNL3 GOLGA7 GOLIM4 GOT1 GOT2 GPI GPRIN1 GPX8 GRSF1 GSDMA GSTO1 GSTP1 HACD3 HADH HADHA HADHB HDGF HDLBP HLA-B HMCN1 HMGB3 HMGCS1 HNRNPA0 HNRNPA2B1 HNRNPA3 HNRNPAB HNRNPD HNRNPDL HNRNPH1 HNRNPH2 HNRNPH3 HNRNPK HNRNPL HNRNPM HNRNPR HNRNPU HPRT1 HRAS HSD17B10 HSD17B4 HSP90AA1 HSP90AB1 HSP90B1 HSPA4 HSPA5 HSPA8 HSPA9 HSPD1 HSPH1 IARS1 IDH1 IDH3A IDI1 IGF2BP1 IGF2BP3 IGF2R IGSF8 ILF2 ILF3 IMMT IMPDH2 INPP5A IPO7 IPO9 IQGAP1 IRF2BP2 IRS4 ISYNA1 ITGA6 ITM2B ITM2C ITPA JAM3 JUP KHDRBS1 KHSRP KIAA0319L KIAA2013 KIF11 KIF5B KLC1 KPNA2 KPNB1 LAMTOR1 LAPTM4A LAPTM4B LARS1 LASP1 LDHA LDHB LETM1 LMBRD1 LMNA LMNB1 LNPEP LRPPRC LRRC47 LRRC59 LSM2 LSR LTA4H LYN MAP4 MAP6D1 MAPK1 MAPRE1 MAT2A MAT2B MATR3 MBLAC2 MCAM MCM2 MCM3 MCM4 MCM6 MCM7 MDFIC MDH1 MDH2 METAP2 MIF MLEC MREG MSN MT-CO2 MTCH2 MTDH MTHFD1 MTPN MYL6 NAP1L1 NAP1L4 NASP NAT14 NAXE NCAM1 NCSTN NDUFS1 NECTIN2 NEFL NEFM NIFK NME1 NNT NONO NPM1 NRAS NSUN2 NUCLEOLIN NUDC NUDT5 NUP50 NUP93 NUTF2 OAT OTUB1 P2RX4 P4HB PA2G4 PABPC4 PABPN1 PACSIN3 PAFAH1B1 PAFAH1B3 PAG1 PAICS PALM PALM2AKAP2 PARK7 PARP1 PBK PCBP1 PCBP2 PCDH10 PCNA PDCD6IP PDHA1 PDHB PDIA3 PDIA4 PDIA6 PDLIM1 PEBP1 PFN1 PGD PGK1 PGLS PHB1 PHF6 PHGDH PI4K2A PI4K2B PIP PKM PLIN3 PLP2 PLS3 PLSCR1 PNP PODXL POLDIP2 POMGNT1 PPA1 PPA2 PPIA PPIB PPIF PPIH PPM1G PPP2R1A PRAF2 PRDX1 PRDX2 PRDX3 PRDX4 PRDX5 PRDX6 PRKAR2A PRMT1 PRMT5 PRPF19 PRPS2 PRPSAP2 PSEN1 PSMA1 PSMA2 PSMA3 PSMA4 PSMA6 PSMA7 PSMB1 PSMB2 PSMB3 PSMB4 PSMB5 PSMB7 PSMC1 PSMC2 PSMC3 PSMC5 PSMC6 PSMD1 PSMD10 PSMD11 PSMD12 PSMD13 PSMD14 PSMD3 PSMD4 PSMD8 PSMD9 PSME1 PSME3 PSMG1 PTBP1 PTCD3 PTGFRN PTK7 PTRH2 PUF60 PVR PYCR2 RAB14 RAB18 RAB1A RAB1B RAB2A RAB7A RACK1 RAD23A RAD23B RALB RALY RAN RANBP1 RANGAP1 RAP2A RAP2B RAP2C RARS1 RBBP4 RBBP7 RDX REEP5 RELL1 RFX1 RGS17 RGS19 RHBDD2 RIDA RNH1 RP2 RPA1 RPL10 RPL10A RPL11 RPL12 RPL13 RPL17 RPL18 RPL18A RPL19 RPL21 RPL22 RPL23 RPL24 RPL27A RPL28 RPL3 RPL30 RPL34 RPL35A RPL38 RPL5 RPL6 RPL7 RPL8 RPL9 RPN1 RPN2 RPS11 RPS12 RPS14 RPS15A RPS16 RPS17 RPS2 RPS20 RPS21 RPS25 RPS27 RPS28 RPS3 RPS3A RPS4X RPS5 RPS8 RPS9 RRAS2 RSL1D1 RSPRY1 RTCB RTN1 RTN4 RUVBL1 RUVBL2 S100A11 S1PR2 SAE1 SAP18 SARNP SBDS SCAMP1 SCAMP2 SCAMP3 SCAMP4 SCARB1 SCARB2 SCFD1 SCP2 SCRIB SEC22B SEC61B SEPTIN2 SEPTIN7 SEPTIN9 SERBP1 SERINC1 SERINC3 SERPINB12 SF1 SF3A1 SF3B1 SF3B3 SFPQ SFT2D2 SFT2D3 SFXN1 SHMT2 SLC19A1 SLC1A5 SLC25A13 SLC25A3 SLC25A5 SLC25A6 SLC26A6 SLC30A1 SLC35B2 SLC38A2 SLC3A2 SLC46A1 SLC7A1 SLC7A2 SMARCA5 SMARCC1 SMC2 SMC4 SMIM1 SMNDC1 SMU1 SNAP23 SND1 SNRPA1 SNRPD2 SNRPF SNU13 SNW1 SORT1 SPRY1 SPRYD7 SPTAN1 SRM SRP14 SRP9 SRSF1 SSB STARD3NL STIP1 STK26 STMN3 STOM STOML1 STRAP STUB1 STUM STX10 STX12 STX6 STX7 STX8 SUPT16H SUSD5 SVIP SYNCRIP SYT1 SYT2 TAGLN2 TALDO1 TARS1 TCP1 TFG TFRC TKT TMED1 TMED10 TMEM115 TMEM134 TMEM168 TMEM179B TMEM184C TMEM192 TMEM222 TMEM47 TMEM50A TMEM87A TMPO TMT1B TMX1 TMX3 TMX4 TOMM40 TPI1 TRAP1 TRAPPC3 TRIM28 TRIP13 TSPAN3 TSPAN6 TSPAN7 TUBB TUBB2B TUBB4A TUBB4B TUFM TXN U2AF2 UBA1 UBA2 UBAP2L UBE2C UBE2V2 UBL3 UBTD1 UBTD2 UCHL1 UFM1 UQCRC1 UQCRC2 USP5 VAMP1 VAMP3 VAMP4 VAMP7 VANGL1 VANGL2 VARS1 VBP1 VCL VCP VDAC1 VDAC2 VDAC3 VIM VPS35 VTA1 WDR1 XPO1 XRCC5 XRCC6 YARS1 YES1 YKT6 YWHAB YWHAE YWHAG YWHAH YWHAQ YWHAZ ZDHHC13 ZDHHC20 ZDHHC3 ZDHHC5 ZDHHC6

Column: pr3c00151_si_002.xlsx-S1-3-Unnamed_3
Caption: pr3c00151_si_002.xlsx
Genes (508): AARS1 ABCC4 ABCG2 ABHD16A ABHD17A ABHD17B ABHD17C ACAA1 ACAA2 ACAT1 ACAT2 ACIN1 ACTR2 ACTR3 ADAM10 ADAM17 ADCYAP1R1 ADGRL2 ADH5 ADSS2 AHCY AIFM1 AIMP1 AKR1A1 ALDH18A1 ALDH1B1 ALDH6A1 ALDH7A1 ALDH9A1 ALDOA ANO6 ANP32A ANP32B ANTXR1 ANXA11 APEX1 APOBEC3C ARL13B ARL15 ARPC1A ARPC1B ASIC1 ASNS ATAD3B ATP11A ATP11C ATP13A3 ATP1B2 ATP6V0A2 ATP6V1C1 ATP9A ATRN B4GALT7 B4GAT1 BCAM BLMH BOP1 BPNT1 C18orf21 C8orf82 CAMKV CANX CAPN5 CAPZB CASK CASP5 CAV2 CCT3 CCT5 CCT8 CD151 CD81 CD9 CDC42 CDC42SE1 CFL1 CHORDC1 CHRM3 CIAPIN1 CKAP4 CKB CLPTM1 CMTM3 CNBP CNTN1 COPS6 CORO1C CRABP2 CTDSPL CTNND1 CTPS1 CTSB CTSC CTSZ CXADR CYB5D2 CYRIB DAAM1 DAGLB DAZAP1 DBT DCBLD1 DESI2 DGKE DHX30 DIPK1A DIPK1B DIPK2A DLAT DLD DNAJC11 DSG1 DSG2 DSP DSTN DUT ECE1 ECHS1 EEF1A1 EEPD1 EFR3B EIF3D EIF3L ENTPD4 ENTPD7 EPHA3 EPRS1 ERBIN ERGIC1 ERGIC3 ERO1A EWSR1 FAHD1 FASN FBXL20 FHL1 FLNA FLOT1 FLOT2 FSCN1 FZD10 FZD3 FZD6 FZD8 G6PC3 GANAB GAPDH GART GATD3 GFPT1 GFPT2 GIPC1 GLA GLCE GLDC GLG1 GLOD4 GLUL GNA11 GNA12 GNA13 GNAI1 GNAI2 GNAI3 GNAO1 GNAQ GNB1 GNB2 GNL3 GNPAT GOT2 GPM6A GPR161 GPX8 GRHPR GRSF1 GSPT1 GSTP1 HADHA HARS1 HAT1 HCCS HDGFL2 HDHD3 HEATR3 HLA-B HMBS HMCES HMGCS1 HMOX2 HNRNPD HNRNPL HNRNPLL HNRNPR HNRNPUL1 HPRT1 HRAS HSD17B4 HSP90AA1 HSPA4 HSPA9 HSPD1 HSPH1 IARS1 IARS2 IBA57 IGF2R IGSF8 ILKAP IMPDH2 INPP5A IRS4 ITM2C JAM3 KCNK1 KIAA2013 KPRP LANCL1 LAP3 LAPTM4A LAPTM4B LDHB LEPROTL1 LLGL1 LMF2 LMNA LMO3 LPAR1 LRPPRC LRRC1 LSR LTF LYN M6PR MAP4 MBLAC2 MCAM MCAT MCCC2 MCM5 MCM6 MCOLN1 MCOLN2 MDH2 METAP1 MINPP1 MLEC MMP15 MPP1 MPP2 MSRB2 MTCH2 MTPAP NCAM1 NCAPH NDC1 NDFIP1 NDRG1 NDUFA10 NDUFS1 NDUFS5 NME3 NNT NOAZFP NONO NOP56 NPC1 NRAS NRP2 NSUN2 OAT OSTC OXSM P2RX4 PA2G4 PABPN1 PACC1 PACSIN3 PAICS PARK7 PARP1 PBK PCBP1 PCBP2 PCMT1 PCNX3 PDE12 PDHX PFN1 PGAP6 PGK1 PGLS PHF5A PHGDH PI4K2A PI4K2B PIP4P1 PIP4P2 PITRM1 PKM PKP2 PLCD3 PLCXD1 PLD1 PLD2 PLP2 PLS3 PLSCR1 PLSCR3 PLXNA2 PMM2 PNMA8B POLRMT POMGNT1 PPAT PPIF PPME1 PPP4R2 PRMT1 PRMT5 PRPS1 PSAT1 PSMB3 PSMC1 PSMC6 PSMD9 PTBP1 PTGES3 PTGFRN PTK7 PTRH2 RAB21 RAB4A RACK1 RAN RAP2A RAP2B RAP2C RARS1 RCC2 RCE1 REEP5 RELL1 RHBDD3 RHOB RNH1 RP2 RPL10 RPL10A RPL12 RPL14 RPL17 RPL18A RPL22 RPL23 RPL24 RPL28 RPL30 RPL4 RPL5 RPS11 RPS12 RPS2 RPS21 RPS23 RPS27A RPS3A RPS5 RPS8 RRAS2 RTN3 RTN4 S100A8 SAR1A SCAMP1 SCAMP2 SCAMP3 SCAMP4 SCAP SCARB2 SCARF2 SCRN2 SDHA SDHB SEC23B SEMA4D SEPTIN6 SERINC1 SERINC3 SF3A3 SFT2D3 SHMT2 SLC15A4 SLC17A5 SLC19A1 SLC1A5 SLC23A2 SLC26A2 SLC2A13 SLC30A1 SLC35B2 SLC35C1 SLC35F6 SLC38A1 SLC38A10 SLC38A2 SLC39A10 SLC39A14 SLC39A6 SLC39A8 SLC41A1 SLC44A1 SLC44A2 SLC46A1 SLC5A3 SLC5A6 SLC6A11 SLC7A1 SLC9A6 SMS SNAP23 SND1 SNRPD2 SNX11 SORT1 SPCS2 SPDYE4 SPPL2A SPPL3 SPRY1 SPRYD7 SRM SRSF1 STEAP3 STIP1 STOM STRADB STRAP SUCLG2 SUN2 TACO1 TALDO1 TAPT1 TARDBP TARS1 TCP1 TFRC THADA THOC6 THUMPD3 TIPRL TMED1 TMED5 TMEFF1 TMEM120B TMEM181 TMEM184C TMEM192 TMEM259 TMEM50A TMEM50B TMEM63B TMEM87B TMPPE TMT1B TMX1 TNFRSF10B TP53 TPI1 TRIP4 TRMU TSPAN13 TSPAN31 TSPAN6 TUBA1C TUFM TXN TXNRD1 U2AF1 U2AF2 UCHL1 UFC1 UQCRC1 USP16 USP4 USP46 UST VAMP7 VANGL1 VANGL2 VBP1 VDAC2 VDAC3 WDR77 WLS XRCC5 YES1 ZC3H14 ZC4H2 ZDHHC12 ZDHHC16 ZDHHC18 ZDHHC20 ZDHHC3 ZDHHC5 ZDHHC6 ZDHHC8 ZFR

Column: pr3c00151_si_002.xlsx-S1-4-Unnamed_1
Caption: pr3c00151_si_002.xlsx
Genes (457): ADIRF AHSP AK3 AKAIN1 AKR1C8 ALYREF ANAPC13 APOA1 APOA4 APOC1 APOC2 APOC3 ARL10 ARL6IP5 ARPC5L ARPP19 ASDURF ATP5F1B ATP5F1D ATP5ME ATP5MG ATP5MGL ATP6AP2 ATP6V0C ATP6V1D ATP6V1F ATXN8 BAD BAGE4 BASP1 BHLHA15 BTF3L4 C11orf86 C11orf98 C14orf132 C19orf33 C19orf53 C1D C2orf15 C3orf18 C6orf141 CABS1 CALM1 CALM2 CALM3 CALML5 CASQ1 CAVIN1 CAVIN3 CBY1 CCDC124 CCDC126 CCDC13 CDC26 CDCA3 CDKN2D CDV3 CEBPG CEBPZOS CENPX CEP15 CEP20 CETN1 CETN2 CETN3 CFAP276 CFDP1 CHMP2A CHMP4B CHMP4C CHP1 CHP2 CHTOP CKS1B CKS2 CLVS2 COA1 COA3 COX16 COX6A1 COX6C COX7A2 COXFA4L3 CRYAB CSTA CT47A1 CT47B1 CTNNBIP1 CXorf51A CXorf51B CYB5A CYLC2 DAP DDIT3 DERPC DEXI DHODH DKKL1 DNAJC15 DNAJC19 DNAJC8 DPM2 DPPA5 DPY30 DYNLT2 EMC3 EMC7 ETDA ETDB ETFRF1 FABP2 FAM133B FAM25A FAM25C FAM25G FAM50A FATE1 FDCSP FREY1 FSCB GABARAP GABARAPL1 GABPB2 GAL GALP GCG GGTA1 GNRH2 GOLT1B GPS2 GSTA2 GSTA4 GYPA GYPC H1-0 H1-1 H1-10 H1-2 H1-3 H1-4 H1-5 H1-6 H1-8 H2AC1 H2AC11 H2AC12 H2AC14 H2AC18 H2AC20 H2AC21 H2AC25 H2AC4 H2AC6 H2AC7 H2AX H2AZ1 H2BC1 H2BC11 H2BC12 H2BC12L H2BC13 H2BC14 H2BC15 H2BC17 H2BC18 H2BC21 H2BC26 H2BC3 H2BC4 H2BC5 H2BC9 H4C1 HEBP2 HIGD1A HILPDA HMG20A HMGN1 HMGN2 HMGN3 HMGN4 HMGN5 HMOX1 HOMER3 HSBP1 HSBP1L1 HSPE1 HTN1 HTN3 HYPK IFI27 IFI27L1 INAFM2 INIP JAGN1 KCNE2 KGD4 KHDC3L KHDRBS2 KIAA1143 KIAA1191 KRT18 KRT19 KRT8 KRTDAP LACRT LENG1 LIN52 LRPAP1 LSM1 LSM3 LSM8 LYRM2 LYRM4 MAGEF1 MALL MAP1LC3B MARCOL MCRIP1 MEA1 MEAF6 MFAP1 MIEF1 MLLT11 MLN MORN2 MRLN MRPL23 MRPL34 MRPL40 MRPL57 MRPS33 MT-ATP6 MT-ND1 MT-ND2 MTCP1 MYCBP MYL2 MYL5 MYOCOS MYOZ1 MYOZ2 NACA2 NCMAP NDUFA12 NDUFA3 NDUFA6 NDUFAF2 NDUFB3 NDUFB5 NDUFB6 NDUFC1 NDUFS4 NEDD8 NENF NFYA NGDN NINJ1 NINJ2 NKAPD1 NOL12 NOLC1 NSFL1C NUCB1 NUCKS1 NUP62CL NUPR1 ODAM OMP ORMDL1 ORMDL2 ORMDL3 OST4 OSTN PAGE2 PAGE2B PAGE3 PAGE5 PAM16 PCNP PCP4 PCP4L1 PDAP1 PDCD10 PET100 PET117 PFDN1 PFDN6 PHB2 PIGBOS1 PIGP PKIA PKIB PLGRKT PNRC2 POLR3GL PPCS PRAP1 PRB1 PRB2 PRB3 PRB4 PRCC PRELID3B PRNP PRR15 PRR15L PTH2 PTMA PTMS PVALB PVALEF PXMP2 PYDC1 PYM1 RAB34 RAMAC RAX2 RBIS RBM3 RBM7 RCN3 REEP2 REEP3 RIIAD1 RNPS1 RPL22L1 RPL23A RPL26 RPL26L1 RPL27 RPL31 RPL35 RPL39 RPL39L RPL41 RPLP2 RPS10 RPS13 RPS15 RPS18 RPS19 RPS7 RSRC1 RSU1 RTL8A RTL8B RTL8C RWDD1 RWDD4 S100A12 S100A13 S100G SCG2 SCG3 SCP2D1 SCRIB SDC3 SEC11C SELENOK SEM1 SERPINI1 SERTM2 SETSIP SH3BGRL SLC39A11 SLC51B SLN SLX9 SMAGP SMCO4 SMDT1 SMIM12 SMIM15 SMIM19 SMIM20 SMIM21 SMIM26 SMIM29 SMIM40 SMIM43 SMIM44 SNAP29 SNAPC5 SNCA SNCB SNCG SNRNP27 SNRNP35 SNRPA SNRPB2 SNRPD1 SPA17 SPN SPTSSA SRSF2 SSBP1 SSR1 SSR2 STATH STMP1 STX3 SUB1 SYCP3 SYNJ2BP SYSRN SZRD1 TAC1 TAL2 TAX1BP3 TCF23 TCF24 TCIM TCL1B TCTA TEX44 TGIF2LX TGOLN2 TINCR TMA7 TMEM109 TMEM14B TMEM14C TMEM170B TMEM258 TMEM263 TMOD2 TMSB10 TMSB4X TMSB4Y TNNT2 TNNT3 TNP1 TOMM22 TOMM6 TOMM7 TRAPPC2B TRIQK TUNAR TUSC2 UBC UBQLN2 UQCC3 UQCC5 UQCR11 UQCRQ URM1 VCX VCX2 VCX3A VCX3B VCY VIP VTI1B WBP11 YBX1 YBX3 ZG16B

Column: pr3c00151_si_002.xlsx-S1-5-Unnamed_1
Caption: pr3c00151_si_002.xlsx
Genes (424): AFF4 AMFR ANAPC11 ANKIB1 AREL1 ARIH1 ARIH2 ARK2C ATG10 ATG3 ATG7 BARD1 BFAR BIRC2 BIRC3 BIRC6 BIRC7 BMI1 BRAP BRCA1 CBL CBLB CBLC CBLL1 CBLL2 CCNB1IP1 CDC34 CGRRF1 CHFR CNOT4 COP1 CUL9 DCST1 DTX1 DTX2 DTX3 DTX3L DTX4 DZIP3 E4F1 FANCL G2E3 HACE1 HECTD1 HECTD2 HECTD3 HECTD4 HECW1 HECW2 HERC1 HERC2 HERC3 HERC4 HERC5 HERC6 HLTF HUWE1 IHO1 IRF2BP1 IRF2BP2 IRF2BPL ITCH KCMF1 KMT2C KMT2D LNX1 LNX2 LONRF1 LONRF2 LONRF3 LRSAM1 LTN1 MAEA MAP3K1 MARCHF1 MARCHF10 MARCHF11 MARCHF2 MARCHF3 MARCHF4 MARCHF5 MARCHF6 MARCHF7 MARCHF8 MARCHF9 MDM2 MDM4 MECOM MEX3A MEX3B MEX3C MEX3D MGRN1 MIB1 MIB2 MID1 MID2 MKRN1 MKRN2 MKRN3 MNAT1 MOCS3 MUL1 MYCBP2 MYLIP NAE1 NEDD4 NEDD4L NEURL1 NEURL1B NEURL3 NFX1 NFXL1 NHLRC1 NOSIP NSMCE1 OBI1 PCGF1 PCGF2 PCGF3 PCGF5 PCGF6 PDZRN3 PDZRN4 PELI1 PELI2 PELI3 PEX10 PEX12 PEX2 PHF7 PHRF1 PJA1 PJA2 PLAG1 PLAGL1 PML PPCDC PPIL2 PRKN PRPF19 RAD18 RAG1 RAPSN RBBP6 RBCK1 RBX1 RC3H1 RC3H2 RCHY1 RFFL RFPL1 RFPL2 RFPL3 RFPL4A RFPL4AL1 RFPL4B RFWD3 RING1 RLF RLIM RMND5A RMND5B RNF10 RNF103 RNF11 RNF111 RNF112 RNF113A RNF113B RNF114 RNF115 RNF121 RNF122 RNF123 RNF125 RNF126 RNF128 RNF13 RNF130 RNF133 RNF135 RNF138 RNF139 RNF14 RNF141 RNF144A RNF144B RNF145 RNF146 RNF148 RNF149 RNF150 RNF151 RNF152 RNF157 RNF166 RNF167 RNF168 RNF169 RNF17 RNF170 RNF175 RNF180 RNF181 RNF182 RNF183 RNF185 RNF186 RNF187 RNF19A RNF19B RNF2 RNF20 RNF207 RNF208 RNF212 RNF212B RNF213 RNF214 RNF215 RNF216 RNF217 RNF220 RNF222 RNF223 RNF224 RNF225 RNF24 RNF25 RNF26 RNF31 RNF32 RNF34 RNF38 RNF39 RNF4 RNF40 RNF41 RNF43 RNF44 RNF5 RNF6 RNF7 RNF8 RNFT1 RNFT2 RSPRY1 SAE1 SCAF11 SH3RF1 SH3RF2 SH3RF3 SHPRH SIAH1 SIAH2 SIAH3 SMURF1 SMURF2 STUB1 SYVN1 TMEM129 TMEM276 TOPORS TRAF2 TRAF3 TRAF4 TRAF5 TRAF6 TRAF7 TRAIP TRIM10 TRIM11 TRIM13 TRIM15 TRIM17 TRIM2 TRIM21 TRIM22 TRIM23 TRIM24 TRIM25 TRIM26 TRIM27 TRIM28 TRIM3 TRIM31 TRIM32 TRIM33 TRIM34 TRIM35 TRIM36 TRIM37 TRIM38 TRIM39 TRIM4 TRIM40 TRIM41 TRIM42 TRIM43 TRIM43B TRIM45 TRIM46 TRIM47 TRIM48 TRIM49 TRIM49B TRIM49C TRIM49D1 TRIM5 TRIM50 TRIM51 TRIM52 TRIM54 TRIM55 TRIM56 TRIM58 TRIM59 TRIM6 TRIM60 TRIM61 TRIM62 TRIM63 TRIM64 TRIM64B TRIM64C TRIM65 TRIM67 TRIM68 TRIM69 TRIM7 TRIM71 TRIM72 TRIM73 TRIM74 TRIM75 TRIM77 TRIM8 TRIM9 TRIML1 TRIML2 TRIP12 TTC3 UBA1 UBA2 UBA3 UBA5 UBA6 UBA7 UBE2A UBE2B UBE2C UBE2D1 UBE2D2 UBE2D3 UBE2D4 UBE2E1 UBE2E2 UBE2E3 UBE2F UBE2G1 UBE2G2 UBE2H UBE2I UBE2J1 UBE2J2 UBE2K UBE2L3 UBE2L6 UBE2M UBE2N UBE2NL UBE2O UBE2Q1 UBE2Q2 UBE2R2 UBE2S UBE2T UBE2U UBE2V1 UBE2V2 UBE2W UBE2Z UBE3A UBE3B UBE3C UBE3D UBE4A UBE4B UBOX5 UBR1 UBR2 UBR3 UBR4 UBR5 UBR7 UHRF1 UHRF2 UNK UNKL VPS11 VPS18 VPS41 VPS8 WDR59 WDSUB1 WWP1 WWP2 XIAP ZBTB12 ZFP91 ZFPL1 ZFTRAF1 ZNF280A ZNF341 ZNF511 ZNF521 ZNF598 ZNRF1 ZNRF2 ZNRF3 ZNRF4 ZSWIM2 ZXDC
